Paper: PMC2873055
Gene lists read by software from the paper's tables and supplementary files (Rummagene). Names were converted to human gene symbols, whatever the organism studied; row order is not kept.

Column: v1.xml-Table_1-ApprovedGeneSymbol
Genes (7): ACBD3, ACBD4, ACBD5, ACBD6, ACBD7, DBI, ECI2
